Paper: PMC12412611
Gene lists read by software from the paper's tables and supplementary files (Rummagene). Names were converted to human gene symbols, whatever the organism studied; row order is not kept.

Column: ADVS-12-e05255-s002.pdf-21-ENSEMBL
Genes (25): ADM2, AJUBA, ASNS, BATF3, CECR2, CHAC1, CRHR2, CTH, FLRT1, FRK, GARS1, GPRC5A, GSDMD, GUCY2F, PCK2, PHGDH, RNF125, SESN2, SLC1A5, SLC7A5, ST8SIA1, STC2, TRIB3, ULBP1, UNC5B

Column: ADVS-12-e05255-s002.pdf-22-ENSG00000132846
Genes (28): ALDH1L2, ANK3, ARL4D, ATF5, CASKIN1, CBS, EPHB3, FAM167A, FAT4, GATA6, GPT2, GPX8, HDGFL3, HEY1, JDP2, LARP6, LRATD2, LURAP1L, NLRP12, NUPR1, PSAT1, PSPH, PXK, PYCR1, RGMB, SLC7A1, SPNS3, TES

Column: ADVS-12-e05255-s002.pdf-23-ENSG00000196517
Genes (18): ALPK2, ASPM, ATP1A2, CD38, CX3CL1, CYP26B1, DEPDC1, EDN1, FAP, H3C6, LAMP3, NOS2, PSENEN, PTGS2, ROS1, RTL9, SOWAHC, TNIP3

Column: ADVS-12-e05255-s002.pdf-24-ENSG00000080573
Genes (28): ACOD1, CCL1, CCL2, CCL20, CCL22, CCL24, CCL7, CSF3, CXCL2, CXCL6, FLT1, GPSM2, HHLA2, IL1A, IL1R2, IL23A, INHBA, ITGB8, KIF14, KIF18A, KIF20A, NEK2, NR4A1, OTOF, PLAT, SCN1B, SLC1A2, TNFSF8

Column: ADVS-12-e05255-s002.pdf-25-ENSG00000125845
Genes (28): ABI3BP, ADAM12, ALB, ANKRD1, CACNA2D3, CCDC150, CCR7, CD226, CDHR3, CXCL3, CXCL5, DLGAP5, FGFBP2, GCH1, IL33, IL36G, LIF, LRRC32, MMP3, PIEZO2, PTGES, RSPO2, SHROOM3, SNAP25, STC1, STRA6, TAMALIN, TROAP

Column: ADVS-12-e05255-s002.pdf-26-ENSG00000163739
Genes (26): BDKRB2, CCL13, COL24A1, CRLF2, CXCL8, DDR1, DEPP1, GJB2, HSPA1A, HSPA4L, ITGA2, KCNK3, NKX3-1, P2RY8, PRL, RCSD1, RGPD1, SERPINA9, SERPINB2, SERPINB4, SERPINB7, SSC5D, SSTR2, SYT12, TNF, ZC3H12A

Column: ADVS-12-e05255-s002.pdf-27-ENSG00000234511
Genes (7): ARHGAP11B, CCL3, CCL3L3, CCL4, CCL4L2, LOC102724560, RUMY3
